Paper: PMC3658267 (part 2 of 2)
Source: Rummagene, which extracts columns of genes from supplementary tables. Genes are given as human symbols even where the study used another organism, and not in the table's order.

Column: msb201312-s2.xls-rawKSI-substrate
Caption: Supplementary Table S2List of rawKSR
Genes (1877): FLT1, ACAD8, ZNF556, SMARCA4, MYOG, TGIF2LX, LDOC1, SUPT4H1, CFAP263, GRHL1, ALKBH1, SOX9, DYRK2, NEK6, LARP7, SMYD5, AGFG1, ZNF280D, CDK15, CNOT10, PHF1, CEP250, COX11, RDH13, AFF4, EXOSC7, ZNF692, NABP1, ELF2, LDHD, NSD3, FXYD3, ALG1, NAT8, ERCC8, ZFP36L1, CCDC40, BCL6B, PHKG2, YEATS4, ENDOD1, GRK2, ZCCHC14, RAD51C, SRSF1, ZNF281, PGM1, OPA1, PRMT3, PNO1, MAP2K4, CXXC1, PRKAR1A, CBFB, UTP11, EIF4H, RBBP9, DAZAP1, ID1, PIK3C3, RNF19A, SENP2, NELFA, OPTN, LCOR, TPI1, METTL3, TRIP13, HES6, HHLA2, GOT1, RNF103, DLX5, NUCLEOLIN, ZNF397, DNAJB6, PPP3CB, ACVR2B, NOL3, IKZF1, ZNF101, BANF1, RYBP, CEBPD, URI1, RPL13, PABPC1L2A, MAP2K2, CCNH, KHDRBS1, EXOSC3, POLR1E, SNW1, HOXA1, OGG1, NAB2, ZHX1, NKRF, THUMPD1, FAM117A, ERCC3, DLX6, NAP1L3, RASSF7, CCNK, SMUG1, TRMT11, PSMA1, RMI1, AKAP8, UQCRB, ZSCAN32, BCKDHA, PLK4, AK1, HNRNPUL1, JADE1, TAF1A, LZTFL1, GPRASP3, ZBTB9, S100A11, NUP107, SNRNP200, EIF2AK1, GNA12, DUSP26, HMGB1, CELF4, ALDOC, PHB2, POP7, BLK, KHNYN, TADA3, HDLBP, CREB3L1, KLHL25, BOD1L1, KDM5D, CHAF1B, TRIM23, RELA, PREB, TRIP10, SECISBP2, ASCC3, MYL9, FHL2, STARD3, ABI2, LHFPL6, AGGF1, DDX39A, ZNF160, CCM2, PGBD1, GPATCH2L, KCNIP4, ZNF263, NUP133, ZNF514, ZFP69B, ZBTB18, DMRT2, PIAS3, USF1, MBD3, RUVBL2, ZNF493, TOB2, USE1, CCT4, UBE2L3, PPP2R5C, PIM2, TBX20, IRF6, IFI6, TBC1D22A, ZNF419, CS, MNAT1, TFE3, HIRIP3, TULP2, ZNF81, ING5, SMARCB1, KRR1, RNF138, HSF1, CALR, SEMA4A, NDUFS1, CDCA5, BNIP3L, RBM4B, MISP, SLC27A2, XRCC3, CRIPT, RGN, RNF122, ZNF471, NDUFA13, SRF, POLR1D, PTCD1, SRSF3, ZNF738, TOMM34, XPA, FGFR2, CAMK1D, CYB5B, PDS5A, ZNF384, RCAN1, NUDC, MLF2, RBM12, EVX1, LUC7L2, SET, ZNF138, RRAGC, PRDM9, CDC25A, HNRNPK, RNF8, KHDC4, UBE2A, TRIP4, RFX6, SREK1, GPD1L, DDX17, HIF1A, FASTKD2, AIM2, SRA1, ATP5MG, C6orf141, RNF115, TAPBP, CNBP, NBR1, GTF3C3, ZDHHC11, RFC5, SIRT3, GTF2E1, DDB1, ZNF491, TRIR, MXD4, TUSC3, ZKSCAN5, SETBP1, ETS2, ADIPOR2, UHMK1, FDXR, TRMT1, ZNF626, ANKHD1, AADAT, PRDM7, EIF3C, ZDHHC19, TFPT, CD99, QKI, PCK2, MRE11, PRPF3, NUDT3, MEST, BARX1, AGO3, IL17RA, CC2D1A, NDUFA11, NDUFB4, SSBP3, ATF6B, TDRD1, H1-0, RBFOX2, UTP18, ASCL1, PRICKLE3, DUT, MTF2, ERI3, TRIM16, SNAPC4, ZNF57, RBM38, DCLRE1B, BLZF1, SLC30A9, ZNF32, DDX19B, POLR2F, GATAD1, RPL22, MAFB, ZBTB4, ID2, CREB5, BCKDHB, DHX30, NAA16, VCY, CFAP20, SMC1A, MIS18BP1, PITX1, UBTD2, CDK3, ZC3H7A, NPRL2, TAF13, TFAP2C, PCBP4, ADAP2, COX17, ZNF639, ELK1, SNRPN, ZNF3, ANKS1A, RPL28, ZNF28, ZNF45, RING1, LUZP1, RPA3, CMSS1, TUFM, RAD51, NUP35, TLR8, MRPS10, RAD54B, SUFU, SOX5, EFTUD2, DDX42, MAP4K5, PRDM5, NCBP2, CREB1, CSRP2, FOXP3, DDX50, IRF3, PDLIM4, GFI1, HLCS, AK2, SMARCA1, VRK1, SRSF11, DNM2, RPP25, ASF1A, ZNF300, KRABD5, NEK8, DTX1, TBK1, C5orf24, MRPS25, ARAP1, LIN52, SART3, MRPL44, TLR5, SLC25A20, ARGFX, SNF8, PRKD2, ARID3B, ZYX, PCBP2, MYEF2, POU3F2, NR2F1, FAS, ZNF280B, PRKCB, DEAF1, RNF114, CUEDC2, SRSF7, ZCCHC10, ATG4B, ZBED2, EZH1, CENPA, MAPK8, NFYB, BATF, KCNIP2, PAQR8, POLR3F, ZNF599, PFKM, POGZ, MRPL16, MRPL48, ZEB2, MBNL3, TRIM27, LIMA1, HAX1, PER3, HAVCR2, UBE2V1, KLF7, RBPMS2, TRIM69, RCOR2, SHC3, ZSCAN12, ZFP42, PUM1, OAS1, MLLT1, ZNF248, MSH2, H1-10, CITED4, NOP58, GPBP1L1, ZNF398, DIABLO, ZSCAN1, ID4, AFDN, ETFB, CSRP3, TEAD1, FOSL1, BZW1, LMX1A, ZNF346, KLHDC4, CDK9, MRPS12, HIF1AN, ATOH1, KLHL36, HDGFL1, TAGLN2, NRBP1, FAM131A, NUDT4, VAMP2, ZNF280A, CKM, TRIM31, ZNF784, CD8A, TOX4, SOX13, CTBP1, CLK2, WT1, YAF2, SNRPA, CTTN, STK16, RPA4, UBE2V2, TGFBR2, STUB1, MRPL18, THOC3, ZC3H11A, ATAD3B, AURKB, UCP3, SENP6, ZKSCAN3, TLE2, TADA2A, DLX4, RNH1, KGD4, SRSF5, PHF21B, ZNF266, CDK6, TRMO, CRIP1, ZBTB7B, RFC3, TOMM40, MXD3, ZNF808, MSRB3, NSUN4, CERK, MSN, SF1, FOXN3, RXRB, AKAP10, HMGN2, BCL3, DDX43, TREX1, ATF4, ACVR1, DDX56, SF3B1, BAK1, POFUT1, ZNF683, NAA38, GCLC, ZNF483, FAM110A, ATF2, GLE1, POLR1C, NRF1, EXOSC2, PIM1, HK2, HES1, KDM5C, TNF, FAR1, ZNF106, NASP, WWP1, ZNF24, SAXO6, ZFP37, ZMAT4, ZNF703, LRRFIP1, ZNF334, UNG, SMAD4, THAP6, ZBTB34, RECQL4, UGP2, CIRBP, NCALD, HMGA1, SPIC, SERBP1, LHX4, YBX3, SAE1, MCM4, VAMP8, RAD18, ZNF26, GABPB2, JARID2, NOC2L, CDCA3, ZCCHC9, PLG, ZNF565, TRNT1, MED15, RAD23B, BAD, PAWR, LARP1B, GTF2H5, AEBP2, ZNF521, GIN1, POLE3, TGFB1I1, CBX1, POU2F3, ZNF503, UBE2C, YWHAZ, CSNK1G2, XG, PRIM2, TMEM50B, PRKACB, NCAPH2, MZF1, PIH1D1, ATOH7, MEF2A, ZMAT3, MCM7, HOXA11, NCAPG, MRPS6, AMOT, ZNF174, L3MBTL3, EXOSC1, ATF6, TSNAX, EDF1, MRPL47, CSRP1, UNKL, RNF14, THOC1, ETF1, MXI1, ASPSCR1, PAXBP1, CHGB, ZBTB33, HNF1B, CDKL3, RECQL5, ZFAND5, FANCF, CAMK2A, CRIP2, MRPL2, SLX4, SPAG7, STRBP, ZNF410, THAP8, EXOSC8, SNUPN, PPIL4, PHLDA2, NMI, NELFE, AHNAK, TSPAN2, BMX, ERF, PYGO2, MAP3K7CL, FARS2, MYOD1, GTF3C2, ACSS2, PJA2, USF2, ISG20, H2BC15, RAG2, KCNIP3, CKMT1B, CSTF2, MAFG, ME1, PCBP3, AXL, WDR83, MAGEB3, ZSCAN21, HNRNPH2, ZNF630, DDX28, DDX20, PCBD1, ATP5MF, PHF7, RNF4, MAK16, NCOA4, RBM19, EVX2, HMGN5, VCF1, RAD23A, ZCCHC12, RPA1, PFDN5, ZKSCAN1, CDCA7L, EIF2S1, UQCRC2, VPS39, ZNF502, MYNN, LDB3, MAGEA3, DUS3L, LIG1, FGR, DMRT3, PKNOX2, SSX4, PBX2, CENPT, IRAK3, DDX59, ZNF707, DMWD, ZNF592, GCAT, PNMA2, SNRNP70, HOXC12, CCDC112, CDK2, ZNF669, DNASE1L3, TRIM36, ZFP30, ZNF414, TFAP2B, PARK7, ELMOD3, SKI, TSC22D3, ALDH1A3, ANXA6, HINT2, NEUROD4, SMARCE1, PDCD5, HMGN1, COPS6, ZNF207, UROS, EIF2AK2, ACTL6B, NNT, TTF2, CAMKK1, CBFA2T3, ORC3, SRSF10, RFX4, ZBTB22, ATF1, PDCD11, CREM, KLF11, SRSF4, DHX29, ZCCHC2, MORN1, MIER2, MIF4GD, NRIP2, TCEAL1, CDK16, BMI1, AGO2, RGS14, PHACTR3, ZNF830, TK1, SNAI2, FABP3, NELFB, KBTBD7, GRHPR, MORF4L1, ZHX3, ETS1, BOLA1, SYNJ2, TRIM48, DMBX1, PSPC1, FEV, MEN1, SMARCC2, ZNF221, ECHS1, SSBP2, HADHB, UPK3A, CCDC97, PMS2, EPHA4, ZDHHC21, NR4A2, SUB1, MAP4K2, EYA1, PTTG1, XRCC5, HPCAL1, G3BP1, AAK1, PAX4, CELF5, SNRPC, RAB5B, SP140, CEP43, MCUB, CHRAC1, VDR, MEX3C, SNRPE, IKZF2, CXXC4, KLF3, DDX6, DIS3L, CDH6, ZNF688, TULP3, PHF10, RUVBL1, IER3, TWIST1, GPATCH2, HSBP1, ZNF773, ZBTB12, ZNF646, ZNF83, PRMT8, HMGCL, ANKRD1, SHOX, SSPN, RNF11, TBR1, APOH, SOX30, PLK3, ELOC, TBPL1, EIF4E2, E2F8, ZBTB16, MCM8, ANXA2, RAD51D, PRDX2, RNF2, DLST, SKAP1, SRSF6, STN1, MBNL1, CSK, JAZF1, AURKC, LRCH3, HCLS1, ZMYM5, PELI1, AVEN, KLF5, PRP4K, GTF2I, SAP18, NUP93, PPP5C, STIP1, MED30, PLA2G2A, THAP3, CREB3, DOK1, BAHD1, ILF3, RBPMS, HSFY1, GFER, MXD1, ARIH2, CDK20, E2F7, SF3B2, MEF2C, SOX2, RAB2A, SIRT6, SSBP4, ZCCHC8, LSM3, NRP2, LAS1L, THRA, BATF3, CPEB1, SNAI1, ACO1, MYRF, GLYR1, MED7, SOCS4, ZBTB6, BRD9, NDUFS6, ZNF296, SSBP1, PKN3, TRIM28, NKX2-3, ZNF20, E2F3, RORC, OTUD7B, MRPL36, CAND1, TUT4, RBBP5, PLEKHA4, KDM3B, WDR45B, TRIM9, ZNF562, IRF4, YWHAH, MLX, TCEA2, CDK5RAP1, ARFGAP2, DRG1, RUNX1T1, MVP, TRIM14, P4HB, TAF9, RABL3, VAMP1, ATP5F1B, PPDPF, ZNF597, LOXL1, MAFF, HCFC2, MRPL27, BAZ2B, DAPK2, HNRNPD, GTF2H3, TSG101, POLL, YY1, ZRANB2, ARHGDIB, CPSF3, ZNF641, EIF4G3, MECOM, SMC3, PRDX5, HHAT, NEK11, ZIC4, ZNF559, FAAP24, PPP2R5A, POLA2, CBX8, PPARG, HOXC6, SMAD2, PHC3, TOX, KLHL13, GADD45A, LACTB2, RNF141, POLR3K, KRCC1, RCHY1, RCC1, ASTE1, XPO1, NTHL1, NOC4L, HAPLN1, PRDM1, SRXN1, MAGEA9, VAMP3, DUSP11, ERI1, GABPA, SMARCAD1, TIMM10B, CSNK2A2, PNMA1, FKBP1A, GFM2, POGK, TNIK, ZNF76, ZNF205, PYCR1, LHX6, ZKSCAN7, DDX10, SAP30BP, PPIH, TCF3, TTK, U2AF1, DYRK1B, ATP2A2, BFAR, FAABTP, ATF7, HIPK1, SRP9, ADAD1, CD99L2, BPNT1, HSPB1, NBPF3, BCKDK, PSMA6, ADPGK, MAGEA6, TIA1, MTA1, SENP1, CIMAP2, MDFI, PSIP1, ZNF691, EPHB3, EEF1B2, SND1, TERF2IP, MPP1, INTS12, MED4, MRPL53, NUAK1, MTHFD1, NEUROD1, TSN, ZBTB11, ZAP70, ORC1, HPCA, POLR2D, MCPH1, ZNF319, TXNL4A, SCAPER, PPP2R1B, SFT2D1, KLF12, PNCK, TRERF1, EIF4A3, PRKACA, PDCD2, GMEB1, MRPL43, PARP3, MEX3B, KLHL5, DHX32, C1orf74, RBPJ, ZNF428, RAB5C, NDUFS2, WWTR1, NDUFS3, TCEAL2, CRABP2, TRIM40, ZBTB14, POLR2J, PDLIM5, GRK5, FAM110D, GLRX2, SMAD7, UBE2K, KCNE3, COQ8A, GIT2, PRKAG3, NR0B2, ZNF396, SLC25A14, NONO, DCDC2, SLC25A25, GSK3A, INKA2, RMDN3, CHST4, MRPS31, RAP1A, CSNK2B, CTIF, MT-CO1, NRIP3, TULP4, RBBP8, CENPC, PLK1, HOXC8, RIN3, RBBP4, MRPS17, FUBP1, PPP2R5B, BHLHE22, ZNF560, MRM1, NCOA2, ASF1B, MAD2L2, OVOL1, NHLH1, MAD2L1, BUB3, ZNF69, GTF2IRD2, TDRD3, SP100, CHIC2, SAP30, RAD51B, GRPEL1, POLI, TAF10, NSRP1, AFG3L2, TCEAL6, MRPS33, GLUD2, IER3IP1, ZNF48, POLR3D, ZNF277, ETV4, H2AC1, PHF3, EEF1AKMT1, XPR1, SPDEF, NUSAP1, IRAK1, POLD4, UBB, LZTS1, ADAR, GINS2, HSF4, PDHX, MEF2D, TDP2, EBF4, GAPDH, TRIM21, SUMO1, BLOC1S1, MRPL46, POLR2J2, ZFP90, GTF2A1, NUP42, BMPR1B, DEDD2, MBD5, TRIM24, JADE2, LMX1B, PPARA, AKT3, NDUFB2, CITED1, NR5A1, ZFAND3, BRSK2, ZNF213, BCAS2, ZNF596, SLC25A18, CHD4, EYA2, SRPK1, ANXA1, TEAD3, BRF1, CBL, HMGN3, MYF6, ZNF485, POLD2, ZBED3, MED21, C19orf25, STAT2, NUDT21, SOD2, EEF1D, RBM7, CCDC25, CSTF2T, FXN, TAF6, ZNF34, TFDP1, DPPA2, LARP6, STK26, BARHL1, PRKX, SLC25A15, SMAD6, XRCC2, TRMT1L, PNKP, POU2F1, PSMA8, NSUN3, NIPBL, GATAD2B, RNF10, ZBTB46, LETM1, HNRNPA0, SOX7, PHAX, CAT, MAPK1, SRP19, EED, TP53, IL17B, TFAP2A, SCO1, MAGEA2B, SMCP, FOSB, CCDC70, ZSCAN26, ARNT2, CSDC2, CCDC146, GSN, ZNF614, EP400, PRMT1, SRSF2, PRNP, EIF4E, PHF20L1, HOXB13, TLE3, MAX, INHBB, NPM3, CUX1, DRAM1, ACOX1, FOXG1, UBE2I, ELOA2, NEK3, UVSSA, MAGED1, ELAVL2, SCML4, ZNF343, NFKB1, BCOR, PNPT1, TMED10, HSPA8, SNAPC5, POLR2K, MSL3, RFX1, GLIS1, MTCP1, GSPT1, NMRAL1, PKM, ZBED1, C1orf94, CBX2, ZNF84, SARNP, ZNF655, RRP9, SMAD3, PRDX1, CIAO1, MAGEL2, SDHC, NAP1L2, RBM17, PDK4, ABRACL, CFHR1, ATF5, DDX46, ZNF274, PGAM2, ASCC1, MAGEA4, SUMO2, MEOX1, STK33, SUCLG1, OLIG1, NAP1L1, NRBF2, EIF2S3, LYZ, LARP1, ZNF519, RFX3, PTK2B, CCNQ, PLAGL1, MRPL1, PTGER3, PLAGL2, AKR1A1, TRIM52, BMAL1, EXO5, ZNF746, ECI2, CBFA2T2, MID2, RIPK3, FOSL2, HSPA1L, NR1I2, DDX4, RELL2, SMNDC1, HSD17B10, RECQL, TONSL, E2F1, RAB18, RNASE8, TIMM44, GAS7, WDTC1, TRMT10B, HSF2BP, TRIM29, CARHSP1, MAZ, NXT1, TCEA1, WNK1, GTF2B, RFC4, YY1AP1, MACROD1, SUPT5H, TSPYL4, TAF7, ELL3, TCFL5, SNCA, RPP40, ZNF223, SF3B5, CFL2, GPANK1, DDX53, RBM27, BNC1, DNAJB2, NDUFA10, THAP7, SIRT5, CPSF2, CA5B, NDN, HBS1L, OLIG3, PAK6, HNRNPH3, RXRA, TAF1, RPS20, HMG20B, LSR, EGR2, DDIT3, FOXI1, BTBD1, ZNF345, MAGEB1, HOXD3, MRPL51, TERF1, ARMC6, THAP5, UBE2B, ZNF25, CPEB4, SRPRA, SCML1, ZNF75A, PRPF8, BRCA1, ENO1, SYK, POU6F1, MAPK7, ZBTB39, MYCN, NPM2, LDB2, SUMO4, TFAP2E, ZNF607, ZNF426, CEBPB, CLK3, PSMA7, ZBTB47, PDK2, ZNF280C, TOR1A, VCX3A, ZNF445, CDK2AP1, SUMO3, ZBTB35, ZNF250, TMIGD2, VDAC1, SOD1, ASAP3, SPG7, AIRE, TCF4, SLC25A27, CRYAB, NUDCD3, RAB7A, TAF5L, SMYD2, PPIE, CNOT2, VAMP4, STAT6, PRDM10, FIP1L1, R3HDM2, BTG3, SMARCAL1, TLX1, ZPR1, RFFL, TRIM61, NFATC4, PSMC2, DYNC1I1, NKX2-1, GATA1, EIF5B, MAPKAPK3, MED28, IGF2, COQ2, HDAC8, JAK2, SNIP1, BCL2L11, RNPS1, RBM5, ZC3H10, NFS1, ZSCAN20, KLHL3, ACADM, MDM4, ZNF35, POLR1H, SAFB2, PDC, ZNF566, GTF3C1, PINX1, PPP2R5E, CNOT6, H1-8, HEMK2, RPS10, LYPLAL1, PRKAA1, APBB1, PTPMT1, CBY2, BCL2, GPD1, TRAT1, BRD2, EIF4A2, RPS6KA1, MKNK2, PDPK1, NACC2, EIF2B5, NFKBIA, CHEK2, RNF41, MGMT, PUF60, ONECUT1, TIMM8A, RAB14, RPA2, RNF213, CLK1, BCL11B, CASS4, RUFY3, TRIM41, GEMIN7, NOL7, AGFG2, NUCKS1, FRK, MAGEA12, CDK7, EIF4B, ARID3A, FOXN2, ETV1, XRCC1, POLK, STON1, PTPRF, ONECUT2, STK31, ETV7, SPACA9, MDM2, ZDHHC16, RGCC, KLHL21, NR2E3, LYAR, SGK1, MITF, ZNF875, ATN1, PIR, RLIM, GPATCH3, KAT5, UBE2N, SCP2, STK4, PLA2G4C, HSPE1, AIRIM, ZCCHC4, SLC4A1AP, MAPK9, POLH, MCM2, VHL, IFI27, RXRG, TRNAU1AP, NLK, RPN1, LCORL, DAB2, PER1, ATXN3, ZIC1, HDAC3, HEXIM1, TSSK2, MAGEB4, FBP1, CLASRP, ACAP2, SSX3, LDHB, PABPC1, ZNF671, DDX25, SP2, NR3C2, HNRNPAB, SALL2, ECSIT, FHL1, MSANTD2, SMAP2, RSBN1, MLXIPL, ADM, SOX10, PQBP1, GDI2, MAS1, NR2C1, COX6C, TCERG1, DNMT3A, DENR, JUNB, MFN1, FBXO3, SMAP1, KLHL29, RET, RBM3, SMARCC1, ZNF695, NFATC3, YME1L1, FBL, NCS1, KIZ, YWHAE, H2BC1, ZHX2, ZCCHC3, DSE, ZNF564, NUP62, NR6A1, DGCR8, MEIS2, TBX6, NPAS2, POLR1B, MATR3, ASAP2, PMF1, PKNOX1, TBC1D2, PCM1, SIRAL2, GATA3, ELOA, IRF5, PNKD, TOX2, RBM22, SQSTM1, MRPL34, BRD3, NFIX, NR1D1, CANX, EPHA3, ZW10, PPP1R13L, DAZ4, ZMYM3, GOLGA5, GCNA, ORC4, HAGH, CMTR1, HDAC7, KHDRBS2, TRIB3, CRY1, HELLS, CCNB1, HDAC1, KDM4C, UBE2E2, BCL11A, H2BC11, ZNF511, MAGEB6, GPBP1, PCDH1, ALG13, ZIM2, TRIP6, MRPS5, CNOT8, SSX2, SFMBT1, CYP2A7, MEIS3, RPS26, ZFP36, TINF2, EIF4ENIF1, ATP5IF1, SNRPD1, OTX2, RAN, NXF3, DDX19A, TBC1D10B, MAP2K7, CRK, CAVIN3, DDR1, TSC22D4, SPEG, CD59, YTHDC1, EXOSC5, CELF1, MIEF1, KCNIP1, ODC1, RO60, MACROH2A2, FOXP1, TEAD2, COPRS, ADAT1, AIG1, PPP2R5D, STKLD1, CHEK1, PPP2R1A, ILRUN, ENY2, DFFB, ZDHHC12, ARL6IP4, SMPX, DNAJC5, ZNF461, ZNF839, PCNP, RPP14, MRPL10, TIMM23, TERF2, GTF2H4, ZNF496, ERAL1, LARP4, NUDT1, CLIC1, MCM5, TLX3, SEBOX, HAND1, ZNF621, H1-1, ALDH4A1, NANOS1, HEXIM2, RNF24, PRKCD, XRCC4, CWC25, SIX1, NPM1, GATD3, ZBTB40, SF3A3, HSPA5, FYN, SMARCD3, POLB, FOXF1, TST, HNRNPA1, CDK13, RNASEH2C, TERT, PTBP1, ZCRB1, FMR1, TRIM32, RSRC2, UBL4B, SLC23A3, DCP1A, CYB5R1, ID3, POLE, KHDRBS3, ISL1, ARRDC4, TFDP2, HSPA2, PANK1, ZNF184, SNRPB, HSFX1, TIPIN, SETMAR, MAP3K8, BAX, TXN, DAXX, PITX2, FOXP2, MRPS23, SETDB1, MED16, MEF2B, ZNF324, CSAG2, PRMT6, NSUN5, FABP4, ZBTB44, ZNF606, NEIL1, MBD4, ANXA11, TRIM26, PLCD4, MYT1, ZNF610, PAGE4, MED1, PSMC3, PAIP1, NFIA, TMEM256, RPS6KA2, ZNF385A, STAT5B, AKAP1, NDUFB1, ZDHHC5, ARHGAP20, PLA2G1B, ZNF765, NECAB1, ULK2, CSDE1, MAPKAP1, FOXP4, EGFR, PTMA, MAPK12, IARS2, KYAT3, ULK3, ZSCAN18, RPS18, MINDY1, ZNF501, EIF2B1, TOE1, BRPF3, PPP1R8, MRPL55, NAP1L5, TULP1, PPP2CA, H2AZ2, DUS2, C22orf31, NEIL2, ZMAT2, DLX2, IRF8, MTPAP, SF3B4, TFAM, HK1, KLF4, SYNCRIP, UTP6, ZFYVE1
